Source: Rummagene, which extracts columns of genes from supplementary tables. Genes are given as human symbols even where the study used another organism, and not in the table's order.

Genes (120): ADISSP, ADK, AFF3, ANPEP, AOAH, AREG, ATP6V0C, BTG1, BTN3A2, C12orf57, CAMK4, CCDC186, CCDC200, CD101, CD2, CD3E, CD52, CD55, CD74, CEMIP2, CENPK, CFD, CHD9, CHI3L2, CLEC2B, CLEC2D, CMIP, CPT1A, CRIP2, CRISPLD2, CTSS, CX3CR1, CXCR4, CXXC5, DDIT4, DERL2, DOCK5, DSTN, FAM13A, FCER1G, FCGR3A, FGR, FOLR3, FTH1, GNLY, GZMH, HAVCR2, HDAC9, HLA-DPA1, HLA-DPB1, HLA-DQA2, HLA-DQB1, HLA-DRB1, IL32, ISG20, ITGAX, ITGB1, KDELR2, KLRB1, KLRC1, KLRC2, KLRC3, KLRG1, LAT2, LINGO2, LIPA, LPAR1, LSP1, LYN, LYST, MAP3K8, METRNL, MTSS1, NCOR2, NELL2, NQO2, OPTN, PDE4D, PDK4, PIK3R1, PITPNC1, PLEK, PRKCB, PSAP, PTPN12, RASSF4, RORA, RPS26, S100B, SAMD3, SAT1, SCAND1, SCLT1, SETBP1, SIRAL2, SLFN5, SMAP2, SMDT1, SMURF2, SOD1, SPOPL, SRGN, ST6GALNAC3, SYK, SYTL3, TEX14, THRB, TIMM10, TMEM107, TMEM176A, TMEM176B, TMTC1, TNFAIP3, TNFRSF1B, TSC22D3, TSPAN14, TYROBP, WDR74, XCL2, YPEL3
Column: 12974_2025_3347_MOESM2_ESM.xlsx-Supplementary_Table_4-Unnamed_0

Paper: PMC11756089
